Source: Rummagene, which extracts columns of genes from supplementary tables. Genes are given as human symbols even where the study used another organism, and not in the table's order.

Genes (31): AICDA, ANKDD1B, ANKRD31, CACNA1S, CAMSAP2, CCDC192, CERT1, CLRN3, CPM, CRP, DDX59, FOXI2, FRS2, HLA-F, HLA-G, HMGCR, INAVA, KIF21B, LYZ, MDM2, MOG, NPS, NR5A2, NUP107, OR2H2, POC5, POLK, PTPRE, RAP1B, SLC5A8, ZFP57
Column: main.nxml--Immune_phenotype
Caption: HLA region, a key immune-related region that is not covered by the LDSC analyses. **Table 2**  Loci with a Bonferroni-significant genetic correlation signal between ASD and immune-related phenotypesKIF14FBN2MEF2CGCNT4GABBR1-DOCK1FAM76BCEP57MTMR2MAML2CCDC82JRKLCPSF6PCDH9WNT3NSFARL17BCHRH1MAPTKANSL1PLEKMH1ARHGAP17

Genes (8): CPSF6, DOCK1, FBN2, GABBR1, GCNT4, KIF14, MEF2C, PCDH9
Column: main.nxml--Mapped_genes

Genes (12): ARL17A, DHX9, HLA-A, KANSL1, LRRC37A, LRRC37A2, LYZ, MAPT, MDM2, WNT3, YEATS4, ZFP57
Column: mmc1.docx-3-e-Gene
Caption: Multimedia component 1

Paper: PMC10663755
